Paper: PMC3637641 (part 2 of 2)
Source: Rummagene, which extracts columns of genes from supplementary tables. Genes are given as human symbols even where the study used another organism, and not in the table's order.

Column: 1465-9921-14-38-S2.xlsx-Lists-Unnamed_1
Caption: our lists of up- and down-regulated genes with gene lists from the four studies [16-18,**2**]  Additional file 2Gene lists from comparable studies presented in Table 3  Click here for file
Genes (175): ZNF177 GADD45A ANXA8L1 CFAP20 NET1 DDX3Y COX5A NME7 CETN2 GLB1L2 RPGRIP1L DEFB1 SMN1 COL4A5 SFXN3 TNC CTSH SPRY2 BBIP1 GNPAT DNAH9 FOLR1 IFT140 NDUFC1 ELK3 NME5 BBOX1 ZNF132 RAB13 ADH6 SP3 RHOB FDFT1 ACAT1 SNAPC4 MIPEP TPPP LTN1 PTPN13 ZNF20 SSBP2 P4HA1 TOPBP1 SPAG6 ZNF165 CKB FZD6 ZNRD2 WDR47 TIPARP SEMA5A ANKRD28 PLAT GSTP1 HMGCR NDUFB1 NDUFAF3 SLC38A6 ALOX15B ZNF652 SCO2 FAM3C AMIGO2 TSPOAP1 MID1 SPAG1 TCIRG1 NDUFA1 COL7A1 CLMN DBI CLCNKA AOPEP TEKT2 ANOS1 AKR1B1 EIF3C CH25H PZP RYR3 COL21A1 DNAAF11 RPGR MEA1 PRUNE2 TOGARAM1 MRPL23 COG7 VAMP7 BMI1 SOD3 CCDC181 FTH1 DLEC1 RPS4Y1 BNIP3 DNAH7 HSPH1 ATF1 ZC2HC1A PXDC1 HMGB2 DIXDC1 MSMO1 DIAPH2 B9D1 ATP5MC1 GCLM CETN3 MPC2 PRODH TBC1D8 EPHB6 RBM14 P4HA2 CTNNB1 DZIP3 JRKL NAT1 SMYD2 CD24 BCAM ACYP1 PLEKHB1 PSMD8 STATH CYP51A1 CCL15 KRT5 PPOX TPST1 PKIG CES1 TSPYL4 CKMT1B NRM MLF1 SYNE1 IFT88 ZNF91 IRF3 TCF15 NDUFB6 DYNC2LI1 CSRP2 NDUFAB1 SORBS2 FOXJ1 HPGD MAGI2 CRY1 AHNAK2 HBB LMO2 TUSC3 EPPIN PLP2 HAT1 TFF1 SYNE2 BANF1 HSPE1 RUVBL2 GTF2H5 CDKL2 KIFAP3 BDH1 PTGS2 CBY1 ANP32E SULT1A3 CLDN3 TSPYL5 ZSCAN26 DNALI1

Column: 1465-9921-14-38-S2.xlsx-Lists-Unnamed_2
Caption: our lists of up- and down-regulated genes with gene lists from the four studies [16-18,**2**]  Additional file 2Gene lists from comparable studies presented in Table 3  Click here for file
Genes (190): PDLIM1 PFDN5 EZR SULT1A3 NCAPD2 FRYL TSC1 TXNIP USP22 CCNF AIFM1 NCOA4 MAGOH NUP188 ANKMY2 MKI67 RAB22A DAPK1 SYNJ1 OSR2 CREBBP PDCL TMEM47 PSMB6 ABCG1 PRPSAP2 PHLPP2 SLC7A5 SLC35E2B FLRT2 ATF4 CTDSP2 CDC25C TMSB10 BMP4 DLGAP5 TAX1BP3 CCND2 TRAM1 POLE3 UBR5 LMNB1 LGALS3 WAPL EDRF1 CIAPIN1 SNRNP40 ITPRID2 ZMYM3 LASP1 SLC31A1 SMC2 S100A2 NUP133 LGALS1 IGFBP6 ELP1 WNT5A HAX1 PRKACB CLEC16A AGPAT2 UBXN2B DIAPH1 YTHDF3 SARAF APOBEC3B GPR107 ZWINT GCNT1 ISG15 MCM6 LITAF MYL6B DCTN2 CDK9 STAU2 BCAT1 DLG5 PPP1R12A NUP50 PLCE1 CENPF ANXA1 FLNC ANXA8L1 CTNNAL1 CENPE PSG9 ITGAE CAP2 PSMD5 UBE2A PRSS1 TPD52L2 XPO7 IFIT1 ATP6V0C LBR KRT18 FUBP3 YWHAZ CKS2 SPAST SCAF11 UQCRB NDC80 GAPVD1 KIFC1 WDFY3 KIF11 BLCAP TNFAIP2 HMMR MTMR1 ATP10D KIDINS220 TST CYB5B IL18 PGD PMPCA DECR1 R3HDM2 EIF3I FKTN PPWD1 SCP2 FKBP5 STIL SCNN1A ACOT7 RPL10A TJP2 SPTAN1 CHD4 PPP6C ITGA7 CLIC4 SEMA3B IL7R RPA1 RGS20 SLITRK5 TNFSF9 DNM1 CCNB1 SAFB2 SSNA1 MDFIC IDH3B SON NUDT4 PSMD4 UBR2 DCTN3 IDE ORC5 ZNF185 STK10 DDX3Y INPP5F PYGL MCM4 BBLN NBN NUTF2 S100A13 TTC3 GLUL MLLT11 MAN2A1 SEC61B ACADM KDM1A TBC1D31 TMPRSS15 DDHD2 KDM3B KIF14 POLR2A ESPL1 PLAT ALDH9A1 ARHGAP29 PHGDH PRKDC NXT2 SRSF10 EIF4B

Column: 1465-9921-14-38-S2.xlsx-Lists-Unnamed_3
Caption: our lists of up- and down-regulated genes with gene lists from the four studies [16-18,**2**]  Additional file 2Gene lists from comparable studies presented in Table 3  Click here for file
Genes (188): C14orf132 IFI27 CHEK1 KRT33B HAS2 SLC39A8 NOVA1 MMP3 PODXL VEGFC B4GALT6 CASP1 TEK MLF1 TNFAIP6 KCNK1 LTBP2 H2BC12 EVI2B SCG5 SUSD5 KCNS3 SERPING1 MCC RGS2 IFIT1 KRT19 GPRASP1 SLC16A2 KIAA1549L CCND1 OAS1 CDH4 CXCL1 OAS2 NRP2 GSAP SERPINB7 GPER1 TNFSF10 RARRES1 EIF1AY ITGA4 GPNMB GSTO1 CNIH3 TXNIP COL4A4 ATP2B1 WASF3 PSG9 FGF5 SLC20A1 FOXF2 EHHADH MT1F LAMA4 NT5E TNFRSF21 LY96 PKIA IGFBP5 TLE1 PLOD2 HCLS1 DOCK2 TCIRG1 MOXD1 NEUROD1 NLRP3 CDO1 SOX9 SLCO3A1 LRRC17 GBP2 FOSL1 FAM169A KCNJ2 PSG3 IL7R SHC3 ANXA10 H3C6 PTPN13 TNFAIP3 PLAUR EPB41L3 MAST4 ANPEP MME VEGFA IFI44L ALDH1A3 OASL APBA2 RASA2 ANGPTL2 IL1B SEMA3C FOLR3 IFI16 ARHGEF6 CD83 NALF1 SERPINB2 BDKRB2 POPDC3 PRDM1 CPE DSG2 TUBA4A KRT33A FGF2 NFE2L3 HOXB2 SRPX TPBG CHI3L1 IFI44 PLAU PIK3CD TFAP2A H2AC18 ADTRP AOX1 CXCL12 SCN9A TFPI2 UGT8 MT2A KRT34 IL6 SEMA4D CCL20 NET1 CFH MAN1A1 NEFH SLITRK5 RRAD ITGA3 STEAP1 TAF4B H3C10 CXCL2 H2BC11 ITGA2 SSX2IP PTGS2 TNIK TMEM187 ENPP2 ADGRL2 GLRX JCAD MMP14 SERPINE2 MFAP2 KRT81 TACSTD2 ELK3 KITLG FOXE1 MT1H SLC35D1 LYPD1 DUSP4 ELOVL6 ICAM1 CXCL5 PLAT TMEM158 CTSB DPP4 CD24 SNAP25 BDKRB1 H2BC21 CCN4 SHROOM2 COL13A1 MXI1 RAB27B BCL2A1 MX2 FOXF1 SLC1A3 OSBPL3

Column: 1465-9921-14-38-S2.xlsx-Lists-Unnamed_4
Caption: our lists of up- and down-regulated genes with gene lists from the four studies [16-18,**2**]  Additional file 2Gene lists from comparable studies presented in Table 3  Click here for file
Genes (242): LAPTM5 IFITM2 FLI1 SPP1 ICAM3 STAB1 CCL20 FOSL2 CCND3 IGSF6 CTSD VNN2 WDTC1 MAP4K4 ATF5 NFKBIE IFI30 AREG UPP1 DPYSL3 RGS1 IFITM1 FPR1 ARPC2 CXCL10 IDH2 CD37 DUSP1 IFI16 CST6 PLIN2 ALOX5 ELF1 CSF3 IL1B CASP4 PTK2B NFKBIA ATP6V1E1 ZYX NCF2 GK TIMP1 TNFAIP6 KPNA2 VASP IL1RN DEFA1 HPCAL1 TPD52L2 FLNA CDKN2D LCN2 OASL IFIT2 SELPLG HLA-B TMSB10 CD22 EHD1 GLA C3AR1 NFIL3 DOCK2 OSM IFI44 TNFSF14 STK4 IL2RG CXCL8 TCN1 FGR LCP1 SLA MPP1 TNFRSF6B SAA4 FOS ACTB S100P ADAM8 SP110 WAS PMAIP1 TNFRSF1A ADAM19 RAC1 PTTG2 HSPA1A MX1 ARPC1B IMPDH1 AIF1 CSF3R TLR2 PSMB9 N4BP1 AQP9 ALOX5AP NDEL1 TRIM31 PTPN6 VPS18 CARS1 GNLY NCF4 MMP25 CD83 OAS1 PPIF LITAF DUSP5 KCNJ15 RGS2 CD74 ARHGDIB CDA FTL NDRG1 ATP6V0D1 ISG20 SELL PLCG2 PI3 HLA-E EVI2B SOD2 DHX34 GADD45B HMOX1 RAC2 ARPC3 QPCT INPP5D CPA3 ZFP36 PTPRE FGL2 SH2D2A GGT1 PLAUR LYN SYK CD53 LCK NSMAF CREB5 STK10 GDF15 PTPRC FLOT1 TAGLN2 STXBP2 NCF1 CDKN3 SERPINA3 IRAK1 MSN LILRB3 XPO6 LILRA3 NINJ1 CORO1A GNPDA1 STAT5B H2BC12 H3-3A ARID3A CEACAM5 NAPA G0S2 FCER1G CAP1 GAB2 BST2 BCL2A1 LCP2 GNA13 GZMA PSTPIP1 TNFRSF1B TPM3 CD48 GMFG LDHA BTG2 TOM1 PLSCR1 ALDOA PTAFR SPI1 ARPC5 PSMB8 ALAS2 GCA VAV1 EGR2 ITGAX MX2 LSP1 IL1R2 KRT8 FOSB CDKN1A LILRA2 HCK ATP6V1B2 BCL3 UBE2S THBD AURKB FASN HCLS1 IFI35 CEACAM1 RASSF2 RELB CXCR4 TIMP2 CCNA1 MMP9 LTB IFITM3 PLEK IL18R1 MNDA PFN1 PDLIM7 SEMA4D S100A9 RAB13 TNFAIP2 GPSM3 PTN BIRC3 CCR1 PLK3 CCL4 IER3 BASP1 S100A8 PIK3CD

Column: 1465-9921-14-38-S2.xlsx-Lists-Unnamed_6
Caption: our lists of up- and down-regulated genes with gene lists from the four studies [16-18,**2**]  Additional file 2Gene lists from comparable studies presented in Table 3  Click here for file
Genes (163): RIN2 PGD C11orf58 CCT2 COPB1 DPM1 ACSL3 CSDE1 TMEM123 HMGN3 SERPINB5 PHB2 CCL20 LASP1 HSPD1 PDCD10 YTHDF3 CD9 YWHAZ DDX5 CEBPB GABARAPL2 ARL6IP5 GJA1 ANXA2 CPNE3 MAPK6 ATP5MC3 UBQLN2 SEC24B GLO1 HNRNPA2B1 GCH1 NAP1L1 ANXA1 RPS26 ATP6V1G1 ERH HLA-DRA BZW1 MYL12B LRP10 GPX1 PSMA1 ODC1 TSPYL1 SARAF HNRNPR EIF4A2 TRIM22 EIF3C TSPAN1 HMGN2 GPNMB SKP1 PARK7 IDH1 TMSB4X TRIM28 SLC25A5 VDAC1 SRP19 EFR3A TSPAN3 KRT5 TOMM20 HSPA5 DSTN H2AZ1 ARF4 ANXA5 KARS1 ARPC5 FZD6 ASS1 CD2AP DYNC1I2 GCLM SGK1 GABRP DHX15 HDAC2 SLK TXNIP ACTR3 SCP2 CNIH1 DSG2 TPBG DCTN6 COX6B1 RNF11 UBA2 OAT NSA2 CTR9 SERPINB1 CNBP GPX2 UBE2A EIF1B HSP90AA1 PSMD10 HIF1A YME1L1 CXCL1 YWHAB AHNAK2 CD164 SELENOP RBBP8 SEC62 PSMD14 KLF10 CYCS UGP2 PHIP COX5A PPT1 CREG1 RPL10A RAB1A CFAP20 MIF IFI16 GHITM UQCRFS1 CTSC CYFIP1 HSPA1A LAPTM4A TXNRD1 CDKN1B MATR3 SLC25A46 TFRC NAMPT JAK1 CIB1 SUZ12 CHMP2A TUBA1B CAP1 RPL36AL FAM3C IFI27 HEBP2 PLS3 TJP2 MTDH DAAM1 S100P GCLC TOP2B BLCAP TRAPPC8 SUCLA2 HSPA8 NCOA4 SP3 HSP90AB1 ATP5PB ARPC3

Column: 1465-9921-14-38-S2.xlsx-Lists-Unnamed_7
Caption: our lists of up- and down-regulated genes with gene lists from the four studies [16-18,**2**]  Additional file 2Gene lists from comparable studies presented in Table 3  Click here for file
Genes (196): CYP2F1 CD74 ASS1 PIK3C2B RNF114 MX2 PDZK1IP1 MAP4K1 CD3E CCL5 FOS MT1F OAS1 BTN3A2 CD3D ACP2 IFI35 GZMA CCR1 GZMK SSH1 CXCL11 APOL1 IRF8 CAP1 PI3 SERPING1 RNASEH1 CCL3 KRT13 CXCL13 KIT MAN1A1 SLC20A1 ATP10B NUP42 XAF1 TARP SLAMF1 PODXL HLA-DRA SEMA4D HLA-B ATXN7 LGALS3BP ITGAE SLA VIM FUT2 PSME2 STAT5A PHACTR2 HLA-DMB TMED3 MCM6 GAA UBD IFI27 CASP1 MS4A1 GBP1 CEACAM5 KLRD1 CLEC2B TRIM22 BST2 GPNMB CD27 CTSW TFPI2 SAA4 PTPRE HLA-DPB1 XCL2 FYB1 IL10RA MT1E LAPTM5 GALNT10 NAMPT GALR3 IFI44L CYP2A7 TAP2 ISG15 CYP2B6 UGT2A1 CYTIP CFB GABRP STAT4 PIK3CD PGD MUC4 CCL20 LTB PSMB10 SCNN1B CRYM TMSB4X OASL MMP10 CXCL10 HLA-E PALM2AKAP2 LTF TNFSF10 CD69 LCP1 HMGCS2 CXCR4 XCL1 DAP C6orf62 WFDC2 MT2A STAT1 ALOX5AP MAN2A1 HLA-F DNASE1L3 PTPN7 PTGES IFI44 PRSS8 PRRC1 GCH1 EDEM1 FCGBP VDAC1 MT1H PPP1R16B KDELR1 ITGB2 HLA-DMA H3C6 GPR171 RNF115 TRD IL23A NBEAL2 CCL4 URB2 GBP2 SASH3 SECTM1 IL15RA IL18RAP GZMB IL32 TRIM66 F3 HLA-DRB5 PLS1 IFNG ARHGEF6 CFH CREB3L2 PMAIP1 KCNN4 STK10 CTSC HLA-G IL7R MYD88 CD7 IDO1 GSK3B ITK PRKACB GPR137B ABTB2 RAD23B KLRC2 ID2 LYN CSF2RB KLRB1 KLRK1 NR1D2 RUBCN NCKAP1L RASGRP1 MGAM HLA-DQB1 TMPRSS11D LCK SP110 SELL PISD ALAS1 ARHGAP45 CXCR6 GYG1 INPP1 RARRES1

Column: 1465-9921-14-38-S2.xlsx-Lists-Unnamed_8
Caption: our lists of up- and down-regulated genes with gene lists from the four studies [16-18,**2**]  Additional file 2Gene lists from comparable studies presented in Table 3  Click here for file
Genes (183): TPP1 CD24 SCHIP1 TNFRSF21 CD33 MLX SOX30 SIT1 IDI1 PKN1 JADE3 KRT81 ZNF140 GAS1 LAMA4 SERPINE1 ELL2 SGK1 ITIH3 MAGI2 HMGCR HMGA2 RORA INSIG1 GYPC ADM MSMO1 CA6 MICAL2 HMGCS1 HTRA1 HIPK2 CCDC86 EDNRA CHSY1 PPARG BST2 OSMR TRIM22 FCGRT ADGRG2 TMSB4X CTSL SRPX CDH13 FADS2 IFI27 FSTL4 EPB41L3 PTPRG AP2B1 SLC39A8 FBLN5 BEX4 TGFA HLA-G ZFHX2 EIF4A2 ANKRD1 IFI16 MAN2B2 GUCY2C IL6 ICAM1 STC2 DUSP4 NID2 HCLS1 TMEM158 CRTAP TSPYL2 NAMPT ITGA3 LRP8 MT1X SC5D ZNF22 IL32 CD1D PDZRN3 PDE4D THBD MAGEB4 CR2 UGT8 ACKR1 TBC1D9 CYP51A1 NREP MPI PKIA F13B F3 TNFAIP3 MAOA ZFP69B ZNF43 IFNA1 NDN TUBG1 DZIP1 SPTA1 AJAP1 PTN ADGRL3 P2RY1 MFGE8 AFAP1 PNMA2 CHI3L1 DEAF1 MXI1 SLC9A3 NRP1 PLOD2 TRIB2 CALD1 GTF3A RYR1 CDKN1A FASN GZMB NT5E SLC16A6 TRIAP1 KCNJ2 FAM234B FDFT1 RAB11B POU2AF1 KCNN4 ARPP19 TIMP1 HLA-A NCAPH HLA-B SNAPC1 MAPKBP1 EFEMP1 GAGE7 DHCR7 HLA-F CBFA2T2 CALR SLC2A3 GRIN2B TFPI COL8A1 FHL2 HERPUD1 CSRP2 IDH2 KLRK1 AREG BDKRB2 CD59 STBD1 RPS6KA2 MYC SVEP1 CHRNA7 B2M PTPN13 DEPP1 OR2H2 SENP6 NPR3 SCML2 SNRPN CFB CXCR4 TMEM97 MSC ATP9A ELMO1 CA9 PTPRK CDK16 DDB2 TPBG GBE1 SERPINE2 ROBO1

Column: 1465-9921-14-38-S2.xlsx-Lists-Unnamed_9
Caption: our lists of up- and down-regulated genes with gene lists from the four studies [16-18,**2**]  Additional file 2Gene lists from comparable studies presented in Table 3  Click here for file
Genes (171): COLGALT2 CRLF1 STX11 BMPER DNAJB6 CYP51A1 HSD17B6 GULP1 CTPS1 GBX2 SPINK1 WNT2B AP1S1 NPR3 MCAM TRRAP LGR5 ZFP69B CDH11 SC5D DAPK1 TNNT1 NREP CNN1 TRIM24 DDAH1 TCF15 ARNT2 EEF1A2 MYBL2 ALDH5A1 GP1BB TCAF1 ZYX SLC7A5 RCAN2 KRT18 TMPRSS15 ROR2 JAG1 SENP3 LAMB1 EFHD1 CALD1 LRRC32 TEAD3 BPGM DNALI1 ZNF804A BAMBI COL8A1 PLCB1 S100A10 CYFIP2 PKP4 ABAT MAP1B ATP10A MGAM SFN ACAA2 DSTN RAP1GAP2 TMEM268 PAXIP1 ZNF85 DNAJC6 TFPI POP7 MSC ROR1 HS6ST1 ENDOD1 INHBA CTSC AFF3 MAMLD1 ANKRD1 COL11A1 GPR19 ZBTB18 FBLN1 PLPPR4 CDH8 NOTCH3 PIR UCP2 TERF1 GSTM4 ABLIM1 PKIG FLNC POLR2J BMP4 GSTT1 HIC1 HTRA1 FZD7 CRYAB F12 NID2 SLC4A4 FOXC2 MYL9 CAV2 TGFB2 ST7 ZNF423 LGALS3BP HSPA4 SORBS2 BEX4 ADGRG1 KCTD20 C17orf75 NR2F1 ABCA3 HOXA7 TAGLN CCN2 ITGA7 KRT17 CLEC11A CMKLR2 ERG CKB PNMA2 DDB2 DAAM2 EFNB2 RCAN1 PRPS1 MAP3K8 CPA3 GALNT3 EDNRA LMOD1 RASGRP1 SDC2 ADAMTS2 ALPL IGFBP1 TRIB2 MAP3K1 CHST15 SLC4A2 THBD CYP1B1 STAT4 LUM ITGBL1 HMGCS1 KISS1 FLT1 RAB30 KIT PGAP1 ITGA1 DUS4L HOXB7 DOK5 SLC7A11 ADGRL1 OLFML2A NUAK1 TPD52L1 HOXA5 LEPR FBLN5 KIAA0930 SLC46A3

Column: 1465-9921-14-38-S2.xlsx-Lists-Unnamed_10
Caption: our lists of up- and down-regulated genes with gene lists from the four studies [16-18,**2**]  Additional file 2Gene lists from comparable studies presented in Table 3  Click here for file
Genes (132): CYP4B1 EFEMP1 ADH1A FCGBP SLC7A11 ANOS1 NTS PATJ SLC27A2 SLC22A4 ZNF529 SERPINF1 GAS6 UAP1 SERPINB7 SQLE AHR SEMA3C SACM1L CLTC ZNF136 NDUFA5 PAPSS1 BMI1 ALDH3A2 ADH1C GOLGA2 COL21A1 CLCA2 COL4A5 CYP2A13 CCND1 PER2 CREB1 FLNB TEP1 FCAR CCNL2 P3H3 AKR1C1 CYP2J2 ATP6V1B1 AVIL SEMA3E SERP1 CLDN8 C2CD5 CDC14B CNN3 SLC15A2 SMG1 IL18 PZP TCERG1 PPL PKD2 LGALS3 EVI5 TSPOAP1 SNAPC1 ALDH1A1 ITGB5 CLK1 FOLR1 RAD51B OGT ASAH1 RBM5 CTSC VPS41 C14orf132 SPRY2 PROS1 MICAL3 OFD1 GALNT3 SELENOP EYA1 NT5E FMO3 SERPINI2 ICA1 MSH3 ABCC5 NFAT5 TARBP1 ITCH NFATC3 SEC63 SLC26A4 EFHD1 KLK11 SYNE1 TRO HNMT CYP51A1 FTO SLC23A1 ATP2A2 TLR5 AUTS2 LAMA5 RPL9 ADRA2A ASTN2 SRGAP2 SPAG8 KRT5 CHAD BLZF1 CD164 SCGB1A1 ITM2A ADH7 GSTA1 TTF2 PTPRZ1 SH3YL1 ITGA2 XBP1 MST1 ANK3 USP14 CAST RBM6 CLU NT5C2 GADD45G KRT15 LIPT1 SULT1A1 DLEC1

Column: 1465-9921-14-38-S3.xlsx-NASAL_DOWN-Unnamed_6
Caption: from Ogilvie et al. (2011) [19], we reanalyzed their data (raw files available at http://www.ebi.ac.uk/arrayexpress/experiments/E-MTAB-**3**)  Additional file 3Genes regulated between CF and non-CF bronchial and nasal epithelium (reanalysis of[19])  Click here for file
Genes (266): TRAM1 CTDSP2 IFI16 GSTA1 TBCA HMGB1 PPP1R16A MUC2 SEMA3C NARS1 MBNL2 MFN1 IARS1 RPL32 EPRS1 SLC44A4 ATP12A SNX3 SHCBP1 ADORA2B CTNNA1 CSRP1 RAB40C FOXA1 KLHDC2 SIPA1L1 PRDX4 CDC16 GABRP CD164 RAB37 SRRM1 MAOB BLZF1 KIF21A DNALI1 RSU1 RPA1 ZCCHC7 TEKT1 OXTR DAP CAPS GOLGA4 GSTA4 FZD6 LARGE2 MICAL3 UAP1 ITM2B CYP26A1 LIMK2 RPS18 SPRY2 EPB41L3 TFF3 HLA-DRB4 KHSRP PLEKHS1 SULT1A1 S100A6 HSPA1B TFPI2 PFN1 RPS14 HES4 RPL13A PTER PABPC3 PROS1 N4BP2 NTS SPATC1L XPO6 TCERG1 RPL24 HMGCS2 NAP1L1 MATR3 FAM174C CDC20 COXFA4 RPL21 AKR1C3 RAB10 CCP110 OAT CYP2J2 MSMB ANK3 HS3ST1 GSTA2 PSIP1 LANCL1 ANOS1 ACADM CLSTN1 STAT1 FLRT3 UGT2A1 SSB GSTA5 CALM2 SNRPD2 DGCR6L ARF1 FTL ARHGAP1 CPD NELL2 SLC25A29 ALPL FMO2 NDUFC2 CXCL6 MUC20 RPS4X TRIM22 GABPB2 URI1 H4C3 LTF MRPL12 EFEMP1 HEY1 AKR7A2 LASP1 NUBP2 SINHCAF PDCD4 PER3 ARL2 SLITRK6 ADH1A TMC4 RPS29 RHPN2 ABCA13 NCOA4 SMARCA2 ISG20 TEF KRT19 SLC7A11 SLPI LTA4H C3 MGAM RPL26 SCIN MT2A MT1F NKX3-1 CIMIP1 AMD1 AUTS2 RPS26 RYK SLC1A5 NOS2 UGT2B11 LRRN1 KLK11 RNASET2 MXD4 PTBP1 ITGB1 CFAP97 LDHB ITM2A CDC42EP4 KRT15 NCKAP1 CHST9 TF UROS WARS1 SLC2A10 ALDH3A2 MMP10 MRPL22 YBX3 HDLBP PTGFR TCEA1 CRYM RPS5 SEC63 EEF1D NR2F2 GMNN GRHPR ZNF83 NOP53 PPM1G MYB MAP3K1 MCM8 EIF4B EEF1G NAV2 ADH1C SLC16A9 WBP1 F3 RPS3A ATP6V1B1 PTMA SH3BGRL SERP1 SACM1L RPL27 C2CD5 SEC24D HBA2 AIRE PSME1 PMPCB DNAJA3 SCYL1 RPL41 CAST PNMA1 RNF126 HMGN2 FPGS ZMYND10 CAMK1D PPP1CC SULT1A2 MTNR1A HSPH1 TOX3 GSTA3 NDUFV1 LRIG1 MFAP2 YY1 ALDH3A1 CMKLR2 ALDH9A1 PHGDH FANK1 ELAPOR1 AGR2 CARD19 DDAH1 ZNF33A RPL37 PAPOLA BTF3 RPS21 KCNE3 RPL35 PCM1 FMO3 LGALS8 RPL36 POMT1 IL18 UGT2B7 POLA2 HBB SLC35A3 AP3D1 RPL29

Column: 1465-9921-14-38-S3.xlsx-BRONCH_UP-Unnamed_6
Genes (422): ATP5F1B ATP6V1D NAPA BASP1 PSME4 COTL1 IL2RG LAMTOR5 SDF2L1 ATP6V1E1 HPCAL1 CFL1 PSMB3 TLR2 PFDN2 CXCL1 DPYSL3 CD37 UBN1 PPIF VPS18 FCGR3A TNFAIP6 H2AC8 IFI27 HBA1 TPD52L2 NDEL1 IGFBP3 CTXN1 APOD DNAL4 CD74 ALDH1L1 ITGAX COX4I1 UBE2S CXCL16 CAPZA1 UBE2R2 SRP19 GSN TNFAIP2 MAP1LC3A UPK1B S100P GNAI2 ACSL1 HBB NINJ1 S100A11 COX6C APBB1IP BTG2 PLEK RPS4X CTSD CCL3 STXBP2 RSPH14 ACTB SAA2 FKBP1A BIRC3 TYROBP FPR1 GBP5 EFHD2 FOS TNFRSF1A RAB20 NAMPT ATP5MC3 RPL24 GCNT3 KLF6 TAP1 CCND3 CALM2 NAGK TMPRSS4 AP2S1 RAB13 IFI16 TANK CD63 RGS1 ALOX5 MRPL15 RPS14 HBA2 NCF4 SOD2 CLDN3 NEDD8 LCN2 ARPC5L NDUFS6 RAMP1 IL18RAP GK OSM EEF1G ALDOA HCK WDTC1 LDHA RPS10 H1-2 PMAIP1 PSMB10 HSPA8 LCP2 PLAAT2 C3AR1 CREB5 ATP6V1B2 COX7C ACP5 LBR RPL35 DARS1 DDT TOM1 PI3 G0S2 RASSF2 TAGLN2 CCRL2 ACTR3 SAA1 LITAF PSMB7 DUSP5 CDKN1A HSPA1B ZFP36L1 KPNA2 TIMP1 UCP2 IFI30 PLSCR1 COX17 CDA SP110 TALDO1 STK4 ICAM3 ARPC2 LILRB3 S100A10 AQP9 CARHSP1 FAU ORM1 CCNA1 SH3BGRL3 ZYX TREM1 IGSF6 PPP1R15A IRAK3 RTF2 B2M PTN IER2 TNFRSF1B PLAU TNFSF14 AP3S1 SQOR IL1R2 RPL23A H2BC5 SAA4 CPA3 PTAFR LTB IRAK1 CCL3L1 S100A8 SLC2A3 MT2A TPM4 RPEL1 LY96 NCF1 POLR2G SF3B5 TMSB10 PARK7 CORO1A ARHGAP9 FOSB ZFP36 RPS19 RGS2 EEF1D CAP1 KLF2 MRPL27 CCL4 MGAM ZMYND10 S100A9 PSMB8 IFITM2 ARPC5 PTGS2 PTK2B MCOLN1 MUC13 PFN1 ATP6V0D1 LAP3 EGR2 LRRC23 TNFRSF18 ADORA2A ACOT9 MRPL47 MMP25 PAK1 LSP1 SERPINA1 BRI3 IRF1 DDIT3 SLC43A3 PSTPIP1 VAMP8 TOR3A GABARAP ADAM8 THEMIS2 FOSL2 CEBPD CFAP298 SDCBP PROK2 GNA13 TNFSF13B RNF149 CCN2 LCP1 IFITM3 PTPN6 IFI44 TNFRSF6B CSF3R OTUB1 H3-3A EPSTI1 CHCHD2 POM121 CDC20 WAS HMOX1 DIAPH1 BCL2A1 AREG IFNGR2 CD22 ARPC1B CST6 MPP1 SAMSN1 MIA RPL39 PNMA1 SEMA4D ALOX5AP TPM3 KRT8 METTL27 RPS2 ARHGDIB FCN1 EGR1 POLR2F HLA-E TBC1D15 VPS35 MT-CO1 PSMD11 ADAM19 MT-ND2 NFKBIE DOCK2 IFITM1 IFIT2 PSMB6 SPP1 PLAAT4 EHD1 GLA RPL41 UQCRFS1 SERPINA3 VNN2 IFI35 CD83 BPIFA1 BTG1 NDUFV2 GMFG GMDS N4BP1 RPL31 TCN1 CDKN2D IL18R1 MUC1 TBC1D7 CST7 DUSP1 IL1B ISG20 LILRB2 SERTAD1 CASP4 PRDX5 SNX10 CEBPB FLOT1 ARPC3 CLDN7 GDF15 NFKBIA GADD45B ATP6V0B TUBA4B USP10 FLNA RRAD PSME1 PADI4 FOXJ1 VASP IDH2 ATP5F1E TIMM8B PPP2R1A HSPA1A CSNK1D RNASET2 SLA RPL13 FGR AIF1 OAZ1 FCER1G ATP6V0C GCA OSTF1 ENDOG MMP9 MSRB1 CCR1 DNAJC7 CD53 LYN PPP2CA STK10 FTL ABRACL S100A6 CCL20 CD48 IRF7 COX5A GPSM3 MRPL20 EVI2B ECHS1 MNDA CARS1 CXCL8 MYL6 STOM HLA-A PSMA7 ATP5PO IER3 DUSP4 ADM RAB5IF HCLS1 S100A12 MX2 IL1RN SERF2 LIMS1 NCF2 CEACAM5 PSMB9 RPS6 YWHAE ENO1 ALPL LAPTM5 PSMA5 MAP4K4 ELF1 PLAUR TNIP1 DEFA1 ATP5IF1 H2BC12 HSPBP1 NDRG1 JPT1 FASN WSB2 HLA-B UBB RAC1 MX1 CXCR4 HLA-C PIK3CD RRAGC

Column: 1465-9921-14-38-S3.xlsx-BRONCH_DOWN-Unnamed_6
Genes (413): HNMT CDK5RAP3 SMG1 FABP6 LIPA C9orf85 PCSK5 SLC6A16 SCN11A IDS LRP11 RPL8 CIRBP SRRM1 UGT2B7 BMI1 MAOB FMNL2 ZFHX2 DNALI1 CPD MYO5C POGZ PTGFR DYNC2H1 SLC4A4 GSTA3 NDUFA5 SULT1A1 PKD2 OFD1 ADPRS PFN2 STK36 CFAP46 SNRPN ENPP5 KIF21A EFEMP1 SYAP1 EEF2K ABCA13 STXBP4 H2AJ APLP2 SLC15A2 MSH3 TSC22D1 MCM8 SLC4A8 SPRY2 TMEM17 LY6H EYA1 RAD51B ING5 OGA SPTLC1 CSAD TTC16 ATP1A1 HECTD1 ELP1 SLC27A2 UGT2A1 ZNF454 SLC16A9 AMY2A TTC14 SH3YL1 SCIN CCNL2 CREB1 NFATC3 CROCC CYP26A1 FUT6 DNAH7 PCDH17 FOLR1 NFIA OXTR ANK3 NEIL1 FGFR3 LYZ CLCA2 TEF PPP1R16A C6orf118 FABP4 MBTPS1 LIPT1 IRX2 GALNT3 ABCC5 ITLN1 ACADM TAF1C WSB1 HMGB1 GSTA1 INIP C11orf16 LRRC2 NDUFAF7 ALPP AIRE NTS MGST1 HBG1 NUCB2 FANK1 DAPP1 KLHDC2 APOBEC3A BLZF1 PLEKHH1 PPL LRRFIP1 ATP5IF1 LGALS3 TNFRSF19 ZDHHC8 PCDHB9 KLF5 FBXO9 TRIM2 ZNF430 TRPV4 PERP NDUFC2 P3H3 UAP1 CAT DNAJA4 ADH1C ZNF440 MEGF6 MAGED2 PTPRZ1 FKBP14 FTO LMO4 SYNE1 DZANK1 CDC16 ALDH3B1 CYP2J2 MS4A8 ASIC1 SLC22A4 ZNF160 PCYOX1 ITCH ARHGEF4 DUSP19 RBM6 ALDH3A2 OGT ASTN2 MICA ZNF14 SEC63 MGP RPL18 PILRB UGT2B11 ZNF33A RPLP1 APP TTLL3 FLRT3 SLITRK6 CLU NMNAT1 SCGB3A1 HBG2 RPL12 DNAH10 RPS17 SH3BGRL N4BP2 WNT5B SELENOP AMY2B TRA2A POLH SLC25A29 MST1 SLC26A4 POMT1 CMKLR2 SLC35E2B CHRNA5 PCBP2 CLSTN1 ZNF529 ALCAM RBBP4 SCD LRIG1 RPS3 ZNF266 AHR ITGA2 COL21A1 SLC7A11 ALDH1A1 SFTPB GABPB2 KLK11 DLEC1 ZNF578 SCARB2 CLTC PPOX MUC5B CLDN1 NXF2 POLK MXD4 TBC1D8 C3 TARBP1 GADD45G TMEM9 SLC31A1 SLF2 GCLC ZNF83 GOLGA2 SNX14 TNFRSF25 TTC3 CTSC ATP2A2 ELAPOR1 SCGB3A2 HSD17B7 SPAG6 KBTBD6 AUTS2 NARF RPLP0 DYNLRB1 CATSPER2 RPL9 COL7A1 SHCBP1 GSTA2 MORF4L2 FMO2 PER2 DDX17 LTF WFDC6 EFNB3 CCND1 CDK10 TBC1D32 MAPK8IP3 ITGB5 SLC1A5 CLK1 TOMM20 ZNF549 ADCY9 TEP1 PRNP SPON2 RABL2B PZP TLR5 PBOV1 CXCL6 PRDX6 CAST SEMA3C DEGS2 SNAPC1 SLC2A10 FCGBP EPHX1 N4BP2L2 FOXA1 DDX5 CYP4F3 AMY1A F3 NT5C2 GBP3 PER3 TCERG1 FAM217B NOS2 RBM5 MPZL2 CNN3 TMEM14A SEMA3E RSU1 GPR155 SELENBP1 PPP2CB KCNH6 SCARA3 TTC17 ARHGEF28 POLR2J2 PROS1 AHI1 ANOS1 PATJ C14orf132 MUC15 TMEM245 LAMA5 CAPS2 DMC1 AKR1C4 RABL2A RPL10A CHKB SERPINI2 XBP1 FNBP4 SF3B1 PHIP PIAS3 FCAR ADHFE1 PRICKLE2 CAPS ATP6V1B1 SPAG8 GSTA5 FAXDC2 GRIN3B GNPNAT1 IARS1 CYP4B1 ADH1A SERP1 RPL7 HAGHL WBP1 SEC14L3 KRT5 CTNNAL1 CYP51A1 XRCC2 APOC1 SRSF7 SCNN1A MCCC1 ITM2A RYR3 C2CD5 SLC38A2 FLNB ICA1 IFT172 CHST9 NEK11 PAPSS1 TTF2 CFAP68 EVI5 MLPH IL18 ADH7 SLC23A1 KRT15 CLK4 ZNF136 TSPOAP1 CEP126 ALDH3A1 NFAT5 PLEKHS1 TOX3 CD164 COL4A5 GNAS USP14 KCNJ16 FMO3 PIP4K2B CHAD DNAI1 EFHD1 BNIPL MRPL57 NIN SUV39H2 MICAL3 VPS41 SACM1L SERPINF1 SSBP4 CGN SQLE SCGB1A1 NELL2 ASAH1 RPL30 ARHGAP18 AKR1C1 FAABTP EFHC1 CLDN8 LDHB
